Paper: PMC10786347
Gene lists read by software from the paper's tables and supplementary files (Rummagene). Names were converted to human gene symbols, whatever the organism studied; row order is not kept.

Column: fimmu-14-1282996.nxml--Functional_classification
Caption: were defined as frequently recurrent DEGs in malignant T cells and are listed in **Table 1**  Frequently recurrent DEGs from scRNA-seqATF55LGALS16GAPDH7S100A68LMNASTMN1MFSD10PAGE5PRDX1PPIAAC006129.4
Genes (17): ANXA2, BHLHE40, CLU, CST7, CXCL13, ITM2A, LAIR2, LGALS3, PTTG1, S100A10, S100A11, S100A4, SMS, SPINT2, TAGLN2, TPI1, TUBA1B

Column: fimmu-14-1282996.nxml--Gene_symble
Caption: were defined as frequently recurrent DEGs in malignant T cells and are listed in **Table 1**  Frequently recurrent DEGs from scRNA-seqATF55LGALS16GAPDH7S100A68LMNASTMN1MFSD10PAGE5PRDX1PPIAAC006129.4
Genes (10): ATF5, GAPDH, LGALS1, LMNA, PAGE5, PPIA, PRDX1, S100A6, SLC75A1, STMN1
